Paper: PMC12318400
Source: Rummagene, which extracts columns of genes from supplementary tables. Genes are given as human symbols even where the study used another organism, and not in the table's order.

Column: 12943_2025_Article_2407.nxml-Table_2-Cell_type
Genes (9): SLC1A5, SLC38A1, SLC38A2, SLC43A2, SLC6A8, SLC7A1, SLC7A11, SLC7A5, STIM1

Column: 12943_2025_Article_2407.nxml-Table_2-Gene
Genes (7): SLC15A4, SLC1A5, SLC38A1, SLC38A2, SLC43A2, SLC7A11, SLC7A2
